Paper: PMC10534007 (part 1 of 3)
Gene lists read by software from the paper's tables and supplementary files (Rummagene). Names were converted to human gene symbols, whatever the organism studied; row order is not kept.

Column: Table_2.xlsx-S1_overlap_MSC_up_B_V-438_common_elements_in_BFTC905_MSC_up_and_VM-CUB1_MSC_up
Caption: or VMCUB-1 cells were also subjected to GO analysis ( Additional Files 8 , **9A–E**)  Identification of DEGs unique for either MSC-CM or FB-CM in VMCUB-1. Unique genes for the respective treatment group were identified by Venn diagram (A) and subjected to GO analysis. Uniquely affected DEGs by FB-CM (B, C) and by MSC-CM (D, E) are displayed  Click here for additional data file
Genes (408): CCNG1 PAX6 N4BP3 EIF1 PIGL GPR173 SH3YL1 MAST1 PJA2 ZFP36 SCML1 RABGGTB YRDC RRAGD PGPEP1 PIM1 MPZL3 SOCS7 OSR2 SRPRA PLK2 PRKAB2 MTHFD2 RNF19B KLHL24 RBM15 IFFO2 BHLHE40 CSF2 POLR3D ZBTB5 GGNBP2 ECE2 APOE MZT1 TAF13 PHF1 ZBTB11 RNF38 CD274 TENT5B TMEM39A PDE4DIP IL18 S100A14 UBALD2 SH2D3C RNASEK PPM1K THAP3 MMP15 TMEM38B PPFIA3 FLOT1 CDC37L1 LATS2 OCEL1 ETNK2 ERG28 MAP1LC3B HERPUD1 TRMT11 CLYBL ERO1B FOXO3 FOSL1 YARS1 SEC13 TMED7 GOLT1B NOL4L DBNDD2 UBC RNF41 GPX4 TACSTD2 GDAP2 FAM131A PPM1J MARK4 KYAT1 UGDH SLC31A1 SERP1 ISOC2 KHDC4 TIMM17A TMEM101 ZBTB43 GAB2 MICA MICAL2 HMGCR KLHL15 MID1IP1 SH2B3 CCDC9 HSPA5 BCL7A TC2N SMNDC1 MAPT NKX6-1 ICAM5 CDH24 ACAD11 PRAF2 PDK4 ATF3 VAT1 DCAKD SLC39A7 TMEM167B DHCR7 MICB BAZ2A GRB7 SNAI1 C15orf61 MVD UAP1 EFNA3 CMTM8 PIM2 TFE3 CRY2 HOXB9 AOC3 GEM CDK7 HECA DNAH14 PI3 TXNIP C12orf76 RAB2B POLR1H CCNO AREG CHCHD6 ANKRD13B MCEE DNAJB11 YIPF6 KDELR3 EIF1B SIX4 PNN XAB2 PDE4A MANF HSPA1A SLC35A2 TNFSF9 SBNO2 EIF1AD KCND1 KIAA1671 WIPI1 PISD SLC67A2 KLHL28 RGS10 PNPLA2 JMJD6 NXT1 GLIS2 CCDC88B SQSTM1 YPEL5 LDLR GRPEL2 KLHL21 FBXL15 PPP1R15A HES4 RGS2 RASSF5 RNF39 AVPI1 ARF1 SELENOM PIP4P1 IGFBP4 KCNK1 BTN2A1 C2CD2L MAFG SOCS2 NTAQ1 CREBRF DEDD2 SNAPC3 GATAD1 YOD1 JMY TSC22D3 SEC14L1 C1orf52 NFATC4 CLCN6 TMED3 TMEM50B DLG4 RUMY1 UBE2S KLF9 CARD19 CAMLG IDI1 MED8 DUSP7 LCMT1 CXorf38 HSD17B7 SLC19A2 INAFM1 CNBP OVGP1 GTPBP1 SNPH TSPAN13 RTN4R DBP HABP4 CIAO2B RHBDL1 DUSP5 SYNGR3 DUSP8 TMEM40 BRF2 MTX3 MTFR1 S100A6 ELOVL5 WNT7A C1QTNF12 PLK3 PCGF1 PPTC7 DUSP1 RIPK2 PI4K2A HBP1 GADD45B COX6B2 PLD6 KRT8 ACSL4 INSIG1 CLK4 CDK2AP2 COX7A2L IL11 EEF1AKMT3 CGAS PRRC1 AOC2 RUMY4 HES7 HSPA1B PSPN EIF4A2 NUAK2 KCNJ14 ACBD3 CCNB1IP1 GAN AMOTL2 ARL5B PER1 CLK3 KMT5C FTL FDFT1 BCL2L1 SELENOK RAB33B ZBTB10 IRF6 DNAJC25 HSBP1L1 TRIM16 CLDN4 TMED7-TICAM2 RCN3 KCNK6 HMGCS1 CSNK1E LCORL SPINDOC TRAF4 NEU1 SDF2L1 DPH7 PIM3 GSE1 FOSB BCL9L MSMO1 DNAJB5 IGSF8 SC5D SRSF4 BTG3 MNT GOSR2 LAMTOR5 GATA2 TMEM269 AKAP17A UFM1 PIK3IP1 IFRD1 GGT7 FAM177A1 TVP23B STARD4 ULBP2 ARTN OSER1 MCTP1 ZRSR2 WHR1 SQLE RAB5B LZTS3 ZBTB46 LENG1 PRSS8 CYP27B1 PPP1R15B ACSS2 MEF2D NR1D1 CLK1 DNAJB9 GOLGA2 HSP90B1 FGFR4 CCN1 ARF4 MAFF TIMP1 YIPF2 SRPRB SSTR3 TERF2IP BNIP1 ABHD4 RAB3A FAM229A PLEKHA3 USP36 CALML4 CYP51A1 PROCR MAFK RBM39 GABARAPL1 PLEKHH3 CD55 EIF5A2 ERP44 CRELD1 TIPRL LETMD1 CDC42EP5 RSRC2 NR4A1 NOCT POLR1D CYSTM1 KDELR2 DNAJC3 SNAPC2 SAT1 CNNM2 RASSF1 COQ10B TBC1D10A SPSB3 GDF15 PROSER2 TAF1D LIF TMEM59L SGTB SPTY2D1 HLA-E LTBP4 MKRN2 TMCC2 BBC3 HJURP RILPL2 TMEM81 ZBTB18 RNF168 FCHO1 WIPF1 MTHFR KLHDC10 RSRP1 OSBP PANX2 DDIT3

Column: Table_2.xlsx-S2_overlap_MSC_down_B_V-395_common_elements_in_VM-CUB1_MSC_down_and_BFTC905_MSC_down
Genes (371): SLC19A1 HECTD2 MAML2 B3GALT5 ANKRD13A NIBAN1 ARHGAP32 KCTD11 ANKRD26 PPP1R3G UTP3 GPR39 TIGD6 TK1 TCF19 TIGD2 EPHX4 TMEM185B RNASEL INTS5 SLC35B4 SCYL3 DOP1A C1orf116 NAA40 CARMIL1 FAAP100 PPP1R3C C5orf24 RBL1 PPFIA4 FBXO9 TNK1 USP34 PTPN13 RPGRIP1L TJP1 SPRYD4 SOX2 C21orf58 LYRM7 PTPRB NCOA2 PFKFB4 PLEKHG2 TMEM63A ANKEF1 PIGM LCMT2 FKRP CENPK ATP10D CFAP44 SLC9A8 MCM10 AP4E1 CTR9 CASP8 CRYBG3 OASL PLEKHG1 LFNG EXO1 TMEM67 BRCA2 SLF1 TADA2A OAS2 ZFP41 TMEM102 DNAJC11 C1orf74 UMPS EPS8 PDF MEIS2 MCM2 PCDHGA1 FIRRM GTF2H2C NEK3 PXMP2 APC ACE2 SLC35G2 LRRC45 UROS ALDH16A1 IMP3 SLC25A13 SPATA31H1 AGGF1 C21orf91 CEP41 CHAF1B CNKSR1 PDK1 TELO2 POLR3B ESCO2 FGFR2 TMEM45A STX18 SMC1A DNAAF19 NUTM2A SLC43A3 IFT54 SKA3 ACP2 PCDH7 PBRM1 CIP2A WDR35 THOP1 NUTM2D E2F1 CASP6 PTPN21 NSMCE3 KCNJ15 CLSPN RANBP6 WBP4 TRMT10C FAM114A2 RAD51 YAE1 DOLK GATD1 TUSC1 LRIG3 OVCA2 DYNC2I1 RFC2 MT-CO3 SPDL1 FANCF DNAJC30 ARSI POLA1 EPM2AIP1 PTPRR SLC35E3 PRMT7 GEN1 EID2 GBE1 FERRY3 MX1 ERCC6L2 OFD1 ARHGDIB IFIT5 SLITRK6 QTRT2 AP5S1 SMO SH3BP5L GINS2 INO80 ZC3H10 SERTAD4 MBTD1 EOGT CDC42EP3 HERC6 PROB1 CYBC1 PTER CCDC125 RBBP9 BICDL2 MED18 ADCK5 IFT56 DHFR2 MAP10 ADGRF4 RELCH POLR3C NPBWR1 ACCS SIGLEC15 UPRT ZFP62 BCKDK ARHGEF10L CLBA1 ZSCAN5A ARHGEF9 HAS2 OLFML2A PFAS NRIP1 REPS1 CARD6 SAMD9L FAM111B MTG1 FAHD1 IFT88 ERI2 TTPAL TTF2 WDR81 GEMIN4 TMEM52B BLOC1S4 FOXQ1 PPP2R3A CHMP6 POLE2 BRD3OS STIM2 MEF2A SYTL2 SRGAP1 MTMR6 RRP7A HRH1 NFATC2IP TRIM22 IQCE CACHD1 FANCL ARL14 NHLRC1 APPBP2 SEMA3A MCAT PARS2 DUOX1 RMI2 F8A1 PARP9 MRTO4 CDC45 C12orf43 DAGLA BRCC3 CLN6 TRADD SLC38A7 DDX28 WDR76 FAM111A NCOA5 HMMR HOXA7 VSIG10 IKZF2 DISP1 TASOR CHAF1A IFI35 BLM HEATR3 ACOT11 FIGNL1 RIOX1 PRMT6 EPN3 NCAPH2 SYT12 JRKL TRAK2 FAT4 RRP15 IFIT2 POGLUT1 LMLN ERCC6 PEX3 IVL UTP20 CEP295 B3GALT6 TGFBRAP1 ABCB10 RALGAPA2 EEF2K FAABTP IFT70A TIPIN NOP56 NIPAL1 POLR3H POP1 HPS6 FLG TONSL TRANK1 MOCS3 CCDC71 GINS3 DACT1 RAB15 GINS1 PHTF1 KIF24 EXO5 BRIP1 TRIP11 HELLS SYTL5 ZCCHC8 PKD2 PRR15 IFT172 EFNB2 NEK1 FOXL2 FAIM HERC2 RAD51D TCAF2 TRIM21 ZMYND11 CPLANE1 B3GLCT LYSMD4 ARFRP1 FER CDC7 PHRF1 C2orf42 INTS9 CBX5 BHLHE41 EDARADD PEX12 BBS12 THNSL1 MRM2 LPIN3 BRF1 PAFAH2 EPC2 ARNT2 SANBR ATP7A C8orf58 PHACTR2 STXBP5 POM121C TRPM7 XRCC2 DENND4A CCDC71L GINS4 SUOX INPP4B TYW2 EPSTI1 PPP1R13B GDAP1 SPC25 NR5A2 APOL6 SUGP1 MYO5A LIAT1 CAVIN3 WDR73 EGLN3 PYCR3 TMA16 CENPE IKBKE TAF6L

Column: Table_2.xlsx-S3_unique_up_MSC_V-817_elements_included_exclusively_in_VM-CUB1_MSC_up
Genes (726): SLC17A9 EZH1 DUSP16 PYCR1 CYTH3 ABCG1 SLC7A2 SLC25A51 AGPAT2 GALK1 PTPRF NUCB2 SATB2 ST3GAL4 RTN2 FGF5 KAZALD1 ANKRD18B FRS3 NDST1 ZP3 ITPKB CACNA1F RSKR GGT1 FADS1 IL15 TMEM8B PIK3CD PDGFB ALAS1 PLOD3 MAP1LC3A ACTMAP TADA1 SEZ6L2 DSE TNF SAT2 KDELR1 TMEM225B SYDE2 MTSS1 SPHK1 LAMB3 TINAGL1 HBE1 ZNF227 CDR2 HAGHL ARHGAP33 CGB7 IL6R TMEM120A KLHL36 SLC12A7 SRRM2 CHPF CAPN2 ZNF639 NBEAL2 RAB40C EML2 SESN1 LURAP1L PDIA6 PRSS16 GCAT METTL21A PAQR6 EXD3 LIME1 MAP3K21 ZNF699 PEAR1 NEDD4L LDAF1 SUN2 NRG1 LONRF3 FZD5 CANX GNA15 ADPRM RNF169 MICAL2 MAP3K10 DTX2 ZBTB41 GOLGA3 CALR ENTREP3 LARP1B YPEL1 EDN1 CS SAA2 ODAD1 CDH15 ARRDC4 ARK2N IFNGR2 AAMDC PLA2G4C ZNF8 IRF5 ARID3A TMEM178B PKN1 RFFL GOLGA4 GKAP1 RHCE MTMR11 TRIB1 AARS1 TNFRSF25 ZNF121 GOT1 SND1 IGF2BP2 CADM4 ADAMTS13 TRIM6 ADM FBLN7 APOBEC3G STN1 P3H4 RUSC2 PDXDC1 SCRN2 ADAM8 MAPK12 TBL2 C6orf136 ARG2 GPR157 NUAK1 KLC4 ARSK CRAT TCEA2 ECSIT PEDS1 SWI5 TRAF3IP2 AKR1C2 CWF19L2 MKRN3 NOAZFP PLAU ASMTL G0S2 FXR2 MT1E NLGN2 TLE1 CRTAP CD46 UBTD1 GPX3 VAMP2 SEMA3F C17orf107 GOLGA5 NPC1 LHFPL6 KREMEN2 FADS3 PRRT1 ASNS RRAD MZF1 ARHGEF17 BRI3 MT2A CAMK2D NPC2 RIPOR1 STX5 ACVR2B COPB2 MORN4 GRAMD1A SEC22B TNXB FCHSD2 TRIM47 RFNG ELL2 IL18BP CNPY3 TRIQK NRN1L ANXA6 EMP3 SHC1 VDAC2 TMEM132A MIEF2 FAM24B CAPN7 BEST4 NDRG4 B3GAT3 FAM89B RASGRP2 CORO6 GIPR POLG AZIN2 SAA1 CCDC88C LRRC8B ZMAT3 RHOF TMCC3 BAHCC1 RELB LGR4 ALG3 TTC39B WNK4 GZF1 TRAF1 RGL3 MTMR4 TSPAN4 LIX1L LONRF1 OCRL BTD TINCR RAP1GAP PXN SLC39A14 AXL WDR24 PHLDB3 STX3 CDC34 TDRKH TWIST1 MT1F TGDS LIAS SMG9 RASA3 GDPD1 DCUN1D2 CBARP COA8 ZNF331 MAGEH1 DYSF DCAF11 TMEM91 ZNF165 GAD1 VPS37D PML LNX2 SMOX ARL2BP SDHAF1 TP53I13 UNKL METTL25B CD68 DEF6 C16orf95 FAM117B PHLPP2 SMTN GAP43 NINJ1 KRT80 RASA4 SLC6A6 TNFRSF10A SYVN1 LMAN1 CREB3L2 TMEM214 TGM2 FAXDC2 ABCC3 ZNF697 FTCD CRYL1 MT1X FCGRT CALU RAC2 SGSH PARP16 TYW3 SLC11A2 FGD6 BMP6 FOXK1 SDC4 ZNF805 IL17RE UVSSA BAIAP3 SLC25A37 DRAM2 SYCE3 ACVR1C LAMC2 SEC61A2 SMAD3 KCNQ1 EPAS1 MLXIPL STYX SUCO TP53INP2 ZNF74 AXIN1 UFL1 POLM MST1 MSANTD3 NFKB2 DLG2 ABHD10 TGFA TRIM29 FLNB CBL PHF21A ANAPC13 DNASE2 ARID3B SAMD11 ABTB1 CDT1 TIMM17B ADRB2 THBS4 SEC24A ZNF581 RAB3D HMGA1 MAN2A2 RAB32 ZXDB DNAH17 SLCO1B1 MRPL2 ARIH1 DGAT2 TRPC1 IL32 PDZD7 EPHA2 NECTIN4 GOLPH3L IGSF11 CDK18 EPOR RNF215 PRPH2 TSKU MMD STXBP1 VSIG10L PDE2A SLC67A1 NDUFS7 WBP2 RUSF1 PTAFR TBKBP1 TKT ITPRIP NIPAL3 ZNF595 PDZK1IP1 FLNA GBF1 E2F7 SLC17A5 HMOX1 ZNF875 MTSS2 MYH9 BMP2 TGFBR3L CIB1 ZC3H12A MSN VMAC FLYWCH1 TNNT1 DNASE1L1 TRAF7 ZNF550 XBP1 STX1B ALDH18A1 HYOU1 MKNK2 PRSS22 DVL1 ELOVL1 NFKBIL1 SEC24C SACK1G TXN CDH13 TET1 PDIA4 TPRN C3 DNAJC6 C11orf24 CA11 UPK3B WHAMM PLPP5 SPARCL1 WIPF3 LAMB1 CITED4 CFAP45 DMPK ARHGEF19 ST3GAL3 SLC12A4 OSGIN1 AKAP12 MCRIP2 KDM7A ATOSB EYA3 TMEM171 MYDGF IFI27L1 LRRC32 HMGCLL1 ISCA2 LARP6 PCBD1 JUND ADARB1 CTHRC1 YIF1A DAPK3 DAPP1 SEC31A MAGED1 LCOR ZNF598 MISP COPG1 SMCO4 AKAP8L IL1A ALKBH7 SIL1 RNF112 SYNGR2 SMIM29 MAPK8IP3 RAB4B SLC26A6 LGI4 PPP2R5D GFPT1 RPL28 RRAS YIF1B AP3S2 CPEB2 KRT16 AKR1C1 RNF44 STX1A ZDHHC24 TSPAN9 TEF GLS2 HOXB1 CNGB1 CBLB EFHD2 MAPKBP1 BLTP3A FXYD3 KCNAB2 GDI1 CALCR MARCHF2 C9orf72 C6orf15 SEC23A IGFBP7 IL1B TUFT1 COL7A1 ZNF652 SLC2A4 PDIA5 TTC9 TFPI2 PARP6 KDM6B SLC26A11 EPB41 SUGP2 FAM131C ADAMTSL4 RGMB ARHGAP19 AGO3 MGAT4B CRACD ZNF678 GLUD1 MELTF NHS FAM114A1 TTBK2 SDR16C5 CASTOR1 CNTNAP1 ST3GAL1 HLA-DQB1 LDHD GPSM1 LCN2 PGM3 SLC41A1 DOCK4 CDKN2D SIX2 FBLIM1 CSTA PLAG1 MPC1 TMEM205 PLEKHF1 COG3 PPP1R18 KCTD13 CRELD2 POPDC3 G6PD HBEGF FHIP2A ZNF143 MAMDC2 ARCN1 PDP2 BET1L FAM219A MAP3K9 ADAM11 TRIM8 ECM1 COL27A1 CSRNP1 ZNF766 POU6F1 ADORA2B TNFRSF10B SLC6A15 DYNC1I1 NANP CLDN11 LMTK3 OPRL1 POFUT2 KPNA5 HINT3 SEMA7A RAB6B WDR83 GSDME NECAB3 CBX7 CAPS LEMD1 ZNF341 TRPM4 TMEM265 MEX3B FBXO2 PDGFRL KHNYN MAP1B BKGD MPST CSNK2A2 PIP4P2 GALNT3 POGLUT2 S1PR1 CNEP1R1 LPAR3 ESRRA SACK1E ELL3 NEURL1B MMP14 TMC4 FXYD5 LYSMD3 CCDC85B CYP4F11 TMBIM1 CYP11A1 CMIP PTGFR SEC24D TXNRD1 QPCTL HSPG2 HAPLN3 E2F5 GNE SACS RELT SELENOS ATXN2L ZKSCAN1 SORBS1 PRICKLE3 SHB CAMTA2 RRP8 PRX HDAC9 ELOVL7 SLC50A1 GID4 TMF1 SRXN1 S100PBP RAB11FIP5 APOBEC3F PHF24 EFEMP2 NECAB1 PCSK9 CDKN2B FASN ZNF185 ELOVL4 CEP120 AQP7 JSRP1 DLGAP4 PRSS36 ACTN1 HS1BP3 OTUD3 MAMLD1 DDAH2 TAP1 MAOA NIPA1 LST1 GMPR2 ANO8 LTB TMED4 FSTL3 RAPH1 KCNS3 HELZ2 TNIP1 ATP2A1 CUL7 GPR155 CDKN1A ZFPL1 NKAP PMM1 MANBA ATG4D NFKBIE ARL1 THEMIS2 BSPRY CYP2S1 LYSMD1 ZNF337 NHSL3 SEMA3C TMEM158 DNHD1 SYNPO ELF4 DYRK3 SLC46A1 SBF2 CCNI ZNF277 SLC9A1 PLAUR CTH CD276 HINFP TNFSF12 ACSS3 PLD2 STARD10 ARL8A IL1R2 INAFM2 POLD4 FAHD2B SH2D5 KMT2A TESK2 NAV2 KIFC3 BTG1 RBM11 SMURF1 BET1

Column: Table_2.xlsx-S4_unique_down_MSC_V-745_elements_included_exclusively_in_VM-CUB1_MSC_down
Genes (639): DZIP1L ZFYVE16 VRK1 AGFG2 ZMPSTE24 CTSO SGK1 ZNF214 POFUT4 SRSF8 DOCK7 HOXB7 DNAJC17 TOP2B ZNF512B ARHGEF4 BBS9 ZSWIM5 B3GALNT1 RRS1 RNF149 LBH PRKAR2B RAB11FIP2 S100A11 TMEM237 MDGA1 COXFA4L2 MANSC1 SERPINB2 DPY19L1 PTHLH SOX13 ZNF860 STEAP4 TIAM2 RBM45 FGF12 CCDC157 EFHC2 RPAP2 RAET1E ZNF48 DUS3L RTN4IP1 DHRS1 CTPS1 COMMD1 KIAA0825 UHRF1 KRT4 PLEKHF2 HES2 FASTKD1 GAREM1 PIK3CG TMEM98 CYP26A1 BCL11B ROCK2 CA2 ABHD14A NRM FGFR3 C11orf71 DIS3L FOXF2 ZNF780A ENOSF1 NAALADL2 PLAGL1 H4C8 CAVIN2 ARHGAP39 SSBP2 FABP5 C5 PRKAR1B CCL28 IPCEF1 TMEM117 GABRQ SYNE1 TCTA SHROOM3 IGSF10 LAMA4 PIK3R3 KRT31 ZNF219 PTPRZ1 PLAAT4 GDPD2 PHLPP1 C1orf216 NEK7 ACSS1 BNC1 MYRF H3C6 PIH1D2 SERPINB13 ZNF41 ZNF180 GGACT AIM2 MAML3 PEX11G ARHGAP18 LIMS2 ZNF606 CH25H PLAC8 DGLUCY KRT5 ZNF362 GPS2 ST6GALNAC1 EXOSC2 BTC TMC5 SAMD12 CSTF2 NOL11 CXXC4 EGFL6 A4GALT ELAC1 MCOLN1 KITLG H3C15 TM2D2 DNM3 ALG1 CTDSP1 TRIM34 CYP1B1 WDR90 IRAG2 NMI PSMG1 CD93 TTC22 GPATCH4 GNG11 TGM5 PARPBP ACSL5 PITX1 DNAI4 SERPINB8 IFNE SLC43A2 FANCA HOMEZ OAS1 CCDC87 CYP2W1 SIRPA ZNF76 SYTL1 ATF5 VPS13D FBXO32 ZFPM2 MAOB ZDHHC21 ANAPC15 ALPP OTUD6B GPRC5B ZNF79 IDO1 ZNHIT2 PDGFD ZNF33B RSPO3 VPS13B NRP1 H3C14 TRPC4 EPHA7 SHROOM2 FBXO25 NAT1 VSIR RTP4 PDSS1 TET2 FSAF1 ENTPD3 ZNF782 CYP27C1 GJB6 RHOV SCAND3 COL18A1 CCDC191 SYTL4 PCMTD2 CLCN1 PLAT ZNF112 RRP1 SPRR1B ACOT1 DNAJC28 DLK2 HGF RCSD1 JMJD7 AP4S1 HMGB1 AFAP1 AP1G2 LTV1 SLC2A13 ZNF17 DPCD CNPY4 ACTR10 PMVK ZNF780B ADAMTS15 QTRT1 ELN CCDC89 ZNF425 CAMK2A SYT15 TPM1 MOB3A SLC1A3 EEF1AKMT1 CDC14A SCGB1A1 HCAR1 SEMA3E EEPD1 ZNF302 VPS29 PHETA2 GTF2IRD2 MMP10 GLIPR1 ZNF189 PCDHB13 RMDN2 MYO1B MSRA TMEM47 GRIP1 TENM3 AMDHD2 CACNA2D1 SMPDL3B CCDC18 CRIP2 FAH PCNT KLHL30 FOXL2NB S100A3 FLI1 SFXN5 BRINP3 E2F2 APOL3 MILR1 PROC HEY2 CSPP1 TBC1D8 FIGN AKR1B10 MCC XAF1 NRG4 NASP ANXA10 NAPEPLD TTC12 FGD3 FGF19 CRYZL1 ABCB8 DCPH1 ZNF544 ZNF629 NXPH4 SELL TAPBPL ZNF789 PRTFDC1 FHL2 GSAP HEMK2 SPTLC3 ZNF107 HERC5 WDR4 ST7 SRPX2 TMT1A BBS1 ACTR3C TEX9 TNNT3 NDOR1 ZNF804A UGT1A1 ACTRT3 EED PBLD CENPI HELQ MAGI2 ZNF416 LIPT2 SAMD15 HENMT1 ANXA9 WDR77 EPB41L4A DHRS9 L3MBTL2 IP6K3 STARD7 LANCL2 HNMT SLC8A1 CCNE2 PIK3C3 ARL6 CPA4 MLH3 YTHDF2 DZIP1 EPHA3 SCEL TPI1 MLH1 ERAP2 PRMT9 DRC9 TNC DUSP6 GALNT12 MMP7 FOXRED2 IRS1 CEL CENPS PRXL2A SLFN12 RASSF7 ENTPD5 PI4KA MLKL WNK2 ADAT3 MYLK4 CFAP54 GPI EHMT1 PCDH20 ZNF70 SLC39A10 TOM1L2 SORBS2 DAPK2 WWOX RNFT1 CXCL10 PRAG1 KIF9 MMACHC CALM1 FNDC3A SFXN2 TNNI2 SYNC LYPD1 DNAL1 TRIR MARVELD1 C7orf25 PKNOX2 TMEM250 MRPL1 ESRRG KCTD1 TCF4 IFT81 SENP8 VSNL1 TRAPPC12 ALDH3A1 TNNI1 CLEC2B NEMP2 LZTFL1 GTPBP8 TBCEL NOL12 TFPI CEP112 EBNA1BP2 IL20RB MPP7 HR ANXA8 WDR19 BORCS8 STC2 PCDH18 ERCC6L DOCK8 MYO5C ZNF75D GABRA3 DHFR ZNF480 CITED2 H2AC11 STK38 LUM CEP128 TRMT61B SHOC1 PGBD2 CEP290 ARID4A SCARA3 CFI SLC16A12 FGF2 PECAM1 ZNF367 KLF14 BLK RPGR SORL1 FBXO28 CACNG4 FAM135A SHQ1 NDST3 BORCS7 FAM131B RASSF9 TRMT61A CEP162 ZNF786 ADSL BLNK ABHD11 DSC3 RIPOR2 ZBTB9 UBXN11 ELF3 MAP2 FANK1 ITGB8 TRMT13 GPRC5C MAPK10 LGALS9 RUVBL1 RANBP10 BARX2 METAP1D BMP3 EME2 ZNF75A FOS TUBA1B MEF2C ANTXR1 PARP4 CNGB3 TUG1 NEB HS3ST1 ANK2 PLOD2 GPR85 KRT17 MRPL23 GBP4 PKP1 L3MBTL3 PSCA LRRK2 CRACDL ZNF283 CRISP3 MAP2K6 THAP10 PAGR1 HAPLN1 C16orf54 WDCP ZNF572 APOL1 SSPN NCOA7 EEFSEC ZNF704 ZNF594 IKBKB NETO2 VILL KRT13 GAS2L2 RAB27B ING3 FEN1 MYO18A ZNF765 INKA2 HS6ST2 SIK3 ZNF608 SDC3 ITPA SPRY1 CDC16 CD24 EPS8L1 SETD4 C2CD3 ACOT2 TP53I3 NEXN ATOSA PEX11A CIRBP GABRG2 SLX4IP DZANK1 KCNMB3 BANK1 RSAD2 ACTL10 METTL1 PITPNM2 AOPEP RABEP2 GTF3C6 NCALD ANKRD44 GEMIN7 MATN2 CXCR2 CDK14 SREK1 ID1 ABCA12 KAT14 ARID1B TRA2B DCBLD1 ATP9B CREB1 RHOU MMP13 C15orf62 ARHGAP42 UTP14A MIPEP MAGEC1 SMARCA1 ZNF611 PLEKHA7 SCN3A ERMAP PPP1R21 PKIA ZKSCAN7 MMP1 ELF5 TIMM8B DDX20 R3HCC1 TGM1 COA7 SLC27A4 IPO4 FLVCR1 SLITRK3 IL20RA CALML3 TRNAU1AP STK36 STARD5 UFSP1 CA12 MALT1 RABL2B SH3RF1 MICU2 SVIL LIPH CCDC152 GCFC2 MB NFRKB HOXA6 ZNF407 GNPTAB TCHH SPDYE3 HIRA TOE1 NEK11 GJA1 GPR19 F8 RHOBTB2 MUC20 NUCLEOLIN KLLN LXN ZNF117 SRSF10 ATPSCKMT IL6ST DDX52 ZNF827 CSPG5 EDAR RECQL4 LSP1 ALKBH8 IFT22 ATL1 CENPB

Column: Table_2.xlsx-S5_unique_up_MSC_B-721_elements_included_exclusively_in_BFTC905_MSC_up
Genes (677): CLCF1 IRF2BPL HMGN4 RAET1G UBFD1 H2AC6 NUFIP2 ISL1 JPH3 KRT86 PSTPIP2 SLC39A9 NUDT4 LYRM4 CCNE1 CDK1 IFT20 ETNK1 SBSN PIGF CLASRP SH2D3A NCK1 ZCCHC7 BRIX1 TJP3 FBXL16 MMADHC PIP5K1A LRRC4B HSP90AB1 FHL1 PMAIP1 HSPH1 TBC1D23 IL12A FOXN2 GAST KCTD5 EEF1E1 DDX21 CSNK1G3 RBM25 ATP1A3 DESI2 METRNL CREB3L3 PNPLA8 HSPB1 PPP1CC TTC9C CDKN1B PALM2AKAP2 AIP NR4A2 SLC25A25 MYC P2RX5 TAF1A BOLA2B CSGALNACT2 DCP2 SEC23IP ST3GAL5 F2R RPL29 NUDT4B CRIPT MRPS35 RNF7 SINHCAF AFMID EDC3 FIP1L1 MED21 SERPINF1 RPL31 NKX1-2 RPL9 FAM174A OTUD5 EPHA8 HSF2 PPP1R1B ZDHHC7 HSPA6 MLX HAP1 CMC2 MYNN DNAJB4 C1S GM2A RIMKLB VASH2 DPP9 DUSP10 NBDY H2BC11 EIF2S3 HDIP1 SUGT1 MASTL ING1 ASB3 EIF2B2 NUDT11 NDUFAF2 PRELID3A ELL IL33 ALKBH2 GSDMB GNL3 TLX1 TMEM221 KLF16 CHCHD3 ZNRD2 PHLDA3 ATG14 TSPYL2 SLC17A7 ERVV-2 DPM3 LITAF PTRH2 SSR3 DERL3 GFOD1 SUSD3 LARGE2 PDGFA CDCA5 CISH IER5 TVP23C-CDRT4 DLX2 PHF21B DDA1 POLE3 BCL3 ALKBH5 RND3 RPL18 CCND2 MMRN2 HPCAL1 CCDC186 SRPX SDHAF3 RPUSD4 CCN2 SPTSSB DIS3 DNAJC2 NOB1 PRP4K CTIF ZUP1 FBXL12 NUB1 SMN1 NOVA2 SLC25A30 GCSAM ANKS3 CEP85 FRAT2 CLDN3 PDRG1 RPLP2 NUPR1 CCL26 CALM2 ZPR1 SF3B6 UBE2W KRT81 PTGDR2 UGCG HOXB8 GLRX5 YAF2 WBP1 BCAR3 MSL1 COQ8A MRPL55 USP39 BDKRB1 DCUN1D3 CCNA1 MAP1S CD70 RUNX2 SART1 BICDL1 KRT10 ODC1 AMN1 SBK1 DNAJA2 ERCC5 DCAF13 ATF4 SEMA3B ALDH1A3 SLC22A17 SEMA4G TMEM11 CLDND2 MAX SFN STK3 ODF2 IER3IP1 RBM18 MLF1 ARGLU1 MCU SET SIAH2 SPATC1L GATC LCE1E GPR3 PTS OTUD1 CEP97 NFYA RSL24D1 GADD45A MED10 RPL12 NAPB ATG101 GTF2E2 SPDEF EBP TFAP2A STK39 BTG2 REEP2 CDH23 ARMCX3 TIMP2 EIF4E COL23A1 MORF4L2 NFKBIB PRTG DOHH ZFP36L2 LAMTOR3 SYN1 PIGA PAQR5 BCAS4 ANP32B EARS2 SPIN4 TNNI3 SLC25A33 PTMA P2RY11 SLC71A1 INO80B CCDC112 TUBB4A MRPL32 DR1 BTN3A1 EGR1 PPP2CB PAWR RASD1 SNU13 FAM8A1 SUMO4 RPL18A LTN1 PTMS ZBTB8B CCDC59 MAP3K13 RAB14 GPX2 CFDP1 TIAL1 PPP1R14C UNC13A SPRY2 STOM FUNDC2 IGBP1 IFITM2 PDLIM5 CNST BOD1 SCD RPP21 LRATD2 C9orf78 TPRG1 FAM43B OVOL1 FKBP4 KIF21B UBE2B AIRIM OXTR COQ10A FUT5 FSTL1 RGS17 H2BC21 TPT1 JAK3 NCBP2 TRIB3 DDAH1 RNF2 MAN2A1 OXNAD1 TMEM263 RGS3 CLDN10 EMC7 RPS28 TNNT2 BEX2 AKT3 STIP1 SOCS3 BCAM DOLPP1 UQCC6 KRT14 DDX47 JDP2 PLPPR2 ORMDL3 PPP2R2A ETHE1 SHPK SALL4 FXR1 SCML2 PAX9 KLHL11 INSL3 KRT15 TCP10L SIM2 SLC25A44 RNF144B GPBP1 WNT2B AQP3 DLL4 ISL2 GFER LIN7B SCN4A ELOA DPH2 CSRP2 PFDN4 BEX5 SNURF ADAT2 GJB3 FAM221A KISS1 EIF2A PUS3 CYCS DNTTIP2 ACOXL CLEC4A EFCAB14 PDHX SLC25A29 RAPGEF3 E4F1 MRPL33 BCL6 ELK1 ACTR3B SF3B1 ARMCX1 IMP4 CIRSR NRARP PRELID3B DCAF1 HRK RLIM FLNC MUC5AC HOXA1 CEPT1 SENP5 ATF7IP NOP16 GTF2F1 SDE2 LIPE ANAPC10 YPEL3 RTRAF TDRP RGCC B4GALT3 NRBF2 KIAA0513 TIPARP LCA5 HNRNPDL MED20 PPIG TRIM35 TFB2M EPHB3 NUDCD1 PEA15 MIGA2 H2BC12 MSANTD4 PRPF38B ASPHD1 COA6 HOXB2 NEU3 PACC1 PLEKHB2 EIF3M ADNP2 GRAMD2B MID2 RAB5A PHLDA2 NUDT16 CLDN1 FAM25C CKS2 PAIP2B NPRL2 SRP54 NCF1 DNAJB6 IPO7 RARG ENTPD7 AMD1 SRSF11 KCNK5 SMIM20 MRPS26 NDEL1 EIF4B RPL37 KLHDC8B GOLGA6L9 PPIH FOXO4 IFITM10 RINT1 JUNB ID4 BAK1 MOAP1 LAPTM4A SREBF1 FAM174B NUS1 TCAP TBC1D15 CCDC12 EREG C1orf174 SLC16A1 DDX10 PHF5A RAB3B C3orf52 HYPK CLU CRABP2 TUBB2B TRMT112 DNAJB1 C12orf57 PHF13 CDKN1C MIEN1 IL33R RBM14 CYP26B1 GALR2 CYP24A1 DDX49 SLC29A4 HIC1 SS18L2 ZNG1E SRF APOL2 THAP1 HSPA8 SRGAP2C CAPRIN2 NDE1 TMEM182 SLC38A12 BEX4 TRIAP1 NES PFDN2 ZKSCAN8 RPL14 ZBTB49 RBM22 ZNG1B LSM7 VGF BICD1 POLR2C STK17B CAMTA1 CBX4 PGF A1BG IRGQ TRIM11 SRGAP2B NGFR FEM1B LIPG SESN2 PRR36 MRPS24 VCPKMT DENND3 TMEM52 LIN52 MRPL34 CALCOCO2 PNO1 SEMA6B SMIM10L2A IFITM3 AHSA1 MBNL2 RANGRF BORCS5 RPRM MOSPD1 ZIC2 STON1 RARA CEBPB RNF138 GATA6 CHP1 RPS25 FBXO45 PAQR3 TNFRSF12A SLC25A36 MRPL18 UBP1 COMMD10 MCAM LRRC8A HAPSTR1 LIN7C RUMY3 IKZF5 SSUH2 POLR2K GPC2 MAP3K12 NPW FAM117A LTA4H ADIPOR2 EIF3H COX14 C1R PDXP IER3 YKT6 CNKSR3 SLC25A20 YPEL2 DKK1 COPS2 RMC1 AK3 ZFAND2A ATP1B2 H2AC25 CLDN16 RND1 SLC14A1 CELF4 SYF2 CARMIL2 BRSK1 AMN OSGIN2 SLC25A38 SH2B1 TMEM183A ELP5 SNAI3 RUMY2 TRIM23 TTC14 FST PTGS1 PGAM5 GTF2B MMUT BRD2 TCEAL9 GAR1 NMT2 CTU2 KLHL2 CCNL1 CTU1 CMSS1 TIMM10B HOXA9 ACSM3 RPL22L1 UHRF2 THBD MPHOSPH10 SLPI SBDS RAB11FIP1 TXNL4B WDR47 HES1 CHAC1 MED26 PRPF39 GOLPH3 CCSAP MIDN SLC25A27 PPAT DNAJA4 COX10 CNTFR AK6 CCNJ SRP19 ANKRD10 HYCC2 RWDD1 PRKD2 GTF2F2 GNL2 DNAJA1 POMZP3 ISCU CCBE1 VWA5B2 OLFM2 PLLP PTGES SAFB2

Column: Table_2.xlsx-S6_unique_down_MSC_B-914_elements_included_exclusively_in_BFTC905_MSC_down
Genes (877): ZWINT EGLN1 MRPL16 DEPDC5 ZMYM4 CHDH ELP6 LRFN3 RBM17 ARHGEF40 TOR1A CEACAM6 MKI67 VLDLR CILK1 PPFIBP2 ABCB6 C2CD4A RPS6KA4 ZDHHC13 SAMD13 TGFBR1 ANXA4 SLC16A13 MRFAP1L1 FANCG ELMOD2 C5orf63 KCNN4 CCNF ATG2B PDPR CEBPA TDRD7 TYMS KLHL27 OIP5 GATD3 RP1L1 MEGF9 STRA6 ANKRD50 ABCD3 TSEN2 PARP8 ZSCAN26 LPCAT2 KRABD3 PLPP6 CDAN1 TREM1 CHPF2 MCM3 TAF2 BROX RNF145 ACKR3 IARS1 PDGFC CASKIN2 RNF135 ZBED1 CHRM3 PDE8A ARHGEF7 GDPGP1 AGR2 CASP14 MLYCD KRIT1 MATCAP2 CARF MAT2A CPT2 SH3D19 MSH2 PLRG1 STAT6 SIPA1L2 ITPRIPL2 UNG SNRK VANGL1 CTC1 MCM8 FBXO48 APBA1 GTF2H1 GMIP KIF27 ST8SIA6 KNOP1 ASH1L RPP38 SVEP1 CNPPD1 ST8SIA4 GREB1L PCLO DENND1B KRI1 AIMP2 RBBP8NL SAMD9 AOAH ABHD15 GCC2 IQANK1 KANK1 SLC25A10 WNT16 LIMCH1 LIG1 HIVEP3 N4BP2 PIK3R1 TMEM254 FANCE LPIN2 WDR54 NAA35 SPC24 ACADM VPS13C CHST14 RMND5B ZBTB45 LNPEP ACAD9 ZBTB6 CPSF6 AP5B1 MT-ND3 FAAP24 ATL3 CBX6 PCDHGA2 RBM10 FHOD3 TMEM140 NPAT MSRB1 GJB5 INTS7 FRY RFX7 SPTBN2 PHKB ZCCHC14 ARLN KCTD20 MAGEF1 USP40 NAIF1 EXOC6 HELZ IGFBP3 PHLDB1 PANK1 PPP1R3B PSME3 SEMA4C SRD5A3 NKX3-1 TIGD5 SDR42E1 ZDBF2 PITX2 ATXN7L1 CHD8 EDEM1 TFDP1 PRMT2 ELP1 DMAC2L ARHGEF37 HARBI1 SLC66A1 RESF1 SLC38A1 SLC35B3 FRAT1 AMMECR1 SLC5A6 KIRREL1 CDCP1 CDK5R1 SMIM19 RPTOR C17orf100 EEF2KMT BBS10 FLRT2 SNAI2 DTD2 TBC1D13 CC2D1A PDLIM7 INPP5E ATP13A2 PGAP1 MYORG COX19 PIGQ KLHL3 HROB MCM3AP RASSF10 MX2 RLF FAM220A ATMIN PLAAT3 AFF1 CA9 KIAA0040 MCM6 GSPT2 MAF FANCI RYK MFAP3 GOLGA1 TLCD1 PIGV DIP2A ASPM TMEM203 TNS4 PIEZO1 HRCT1 SMIM10L1 ARAP3 MBD3 STEAP1B TGS1 RWDD2A AKNA CCDC8 PDK3 ZMYND8 TRIM68 XDH TLCD3A MT-CYB CEP72 GMNN COQ8B TIRAP CHST3 BCLAF3 BSN ZMYM3 PRR5 RIOX2 TTI1 ANXA8L1 MED12 SLC25A24 PLAGL2 CAMKK2 B4GALT7 U2SURP IRAK1BP1 RAPGEF1 CCDC174 KIF11 OAS3 ST3GAL2 FMN1 ENPEP ZSWIM1 ZKSCAN2 KCTD21 MAGEE1 HPDL RANBP2 CYB561D1 SRRD RAP2B REPS2 RNF170 ADCK2 HILPDA LRSAM1 SLC24A1 FZD8 AQR MNMIP1 PIGC IRAK4 PRR14L DUSP18 TMEM181 SLC2A10 ANXA8 TLR3 RAD50 TMEM165 DAAM1 CERK DCAF6 TTC31 GRB10 JMJD4 DHX32 CSTF2T RASA1 MEAK7 RASSF2 NTSR1 RTF1 TBCC KIF13B POGLUT3 ARAP2 RNF128 SLC25A46 LY75 ANGPTL2 NOL8 ADAT1 ZSCAN32 SLC35D1 ITGA5 TMEM107 EXOC1 SH2D4A B3GALT4 CCDC127 ATR TACC2 CNIH3 LRRC17 TEDC1 RTKN OTUB2 ERLIN2 DNAAF2 PMEPA1 USF3 STAG1 FADD ALDH1B1 WRN NAV1 TSSK6 HFE MTUS1 SEMA5B SH3TC2 CHAC2 DHX9 PELI3 RTL6 IREB2 IFNAR1 ASL PAPPA FRK EME1 TRIM32 SLC29A3 RNF31 POU3F1 TLR6 TUBGCP5 EDNRA ALG10 EXOSC6 CCNY FRMD4A PIK3C2B DISP2 KIF15 PI4K2B ZC3H12C ZSWIM3 TIMELESS FKBP15 PDZD2 KIF3A MAU2 SMCHD1 SEPHS2 RAG1 PURB RIPK1 CYREN LMAN2L TMEM209 PDE4D EHHADH MTERF1 PRR5L HAUS5 ETAA1 SAYSD1 PPP2R1B ARPC4 ARHGAP12 ARSL FUT3 PAG1 NAE1 TRNP1 GALE APCDD1L ERMARD ANKK1 BIVM PAXIP1 FSIP2 FJX1 ZC3H4 GJA5 KLF7 INTS6 CMTR2 PCM1 FANCD2 UTP4 MXRA5 DCLRE1A ATXN7L3B COL5A2 CELSR3 PCYT1A PODXL SKIC3 KLHL22 KLHL9 NDST2 DDX60L CACNG8 LRR1 XYLB UTRN GSDMC ARPIN PRDM4 MBTPS2 WDR5 SETD7 NT5DC2 NGEF FRYL ALPK3 GTF2H3 FBH1 L3HYPDH PKMYT1 MAEA PHF23 SHROOM4 ITGB6 SNX21 CLCN4 RSPH3 ANGEL2 PRMT2IP ATAD2 PLEKHG4B ACTR1B SYNJ2 CEP19 ALG10B ADPRS XPA SH3PXD2B NUDT12 NEDD4 CASP8AP2 GOPC DBNL ZC3HAV1L METTL18 DNAAF9 ANKRD12 ZBED5 STOML1 FSTL4 NTRK2 AMACR CLASP1 BMPR2 RIMKLA KCTD18 PRKD3 VPS4B ASF1B ATG10 CYB5R5 DARS2 ATAD5 SLC35C1 LZTR1 CSTF3 DCP1B FAM187A AP5M1 IQCC AGL MTNAP1 CHAMP1 RPP25L GALNT4 CPTP POLR1A TUBB6 HDHD3 SLC1A4 RNF207 AP4M1 CELSR1 WDHD1 CEP78 ZDHHC14 NLRX1 RBM12B KIAA0753 IFI6 TRMT1L PAQR8 FAM13A VPS33B KCNMA1 UBE3B PRKACB JADE2 MOCOS GMPPB GPAM FOXL1 XPC KRCC1 IFIT3 APLN BRCA1 MEPCE WDR5B PYM1 ARHGAP24 SPP1 TRIM25 KIAA0586 SLX4 RHNO1 USP54 DHRSX PLK4 DSEL RPP14 ORAI3 TOMM40L OXSM ETS1 TANC1 PKD1L1 ATG7 DSN1 VWA1 MGAT2 THEM4 DYNC2I2 WBP1L SEMA6A PCNA LAMA3 ACOX3 RTEL1 TBC1D22A CAPNS2 DTL PRDM1 TMEM127 CDC27 SDAD1 MTHFSD TRIM69 ANKRD28 TNFRSF19 ZFHX3 TRAM2 ADRA1B SUV39H1 ANTXR2 PSKH1 APBB2 AFF4 TEX264 KRABD2 ARHGAP17 TYSND1 NMNAT1 TENT5A VPS36 SH3BP5 OPHN1 MRPS6 TIMM22 ALG5 IGSF9 RRAGA MED1 DBR1 SMUG1 PWWP3B NFE2L3 TBCD HK2 SLF2 NUP54 WDR11 CES2 MECOM MT-ND2 SLC26A2 USP9X MRTFB ARSD CEMIP2 MARK1 LDLRAP1 MCM5 NCBP1 SPRN LLGL1 CSGALNACT1 DNASE1 AASDHPPT EVA1A LRRC4 RIGI DET1 CYP2U1 HGH1 SMC2 ESYT2 GAS2L1 EPPK1 RBPMS CCHCR1 APAF1 UBXN10 MBLAC2 FOXE1 FECH GOLGB1 SLC6A14 HYLS1 PAFAH1B1 MTR GPAA1 GRHL1 HSPA1L SLC4A2 API5 FHDC1 MRM1 IFI44L SH3GLB2 DENND2A PLXNA2 C6orf47 ANK3 BRD10 GALNT1 ARHGAP21 TSHZ2 SMARCAD1 STK10 CDC42EP2 SLC44A5 GPRIN1 PMS2 CBY2 RASEF ZC3H7A PLEKHA2 TCTN2 SUPT20H PCNX4 CABLES2 RTL8B E2F8 TMEM115 KLHL20 PLXNA4 ARMH3 CNPY2 MESD SMARCAL1 RUNDC1 ANKFY1 RPP25 NCKAP5 PTPDC1 IFI27 FN3KRP SHISA2 TMEM187 PARN CLN5 POLE ZBTB47 TRUB2 DZIP3 TMEM144 SLC16A9 B3GNT3 SLK ADAM23 KIAA1614 VTCN1 SLC37A1 UACA IL17RA CDS2 SMG8 AKAP11 MTRES1 CYP2R1 VPS52 LENG9 WASHC4 QSER1 KNTC1 QNG1 SLC2A3 ABHD16B UBE2J2 IRF2BP1 NBPF10 POLA2 BTRC MED7 AASDH COG2 MED17 SMARCC2 SZT2 TRMT6 DGCR8 YEATS2 STING1 CC2D1B PGK1 CLIC6 TM4SF18 SOX21 ZFP30 ANGPT4 BTBD6 ENTPD6 PUS7 DMAP1 RIC8A DCLRE1C SNX25 CPLANE2 UBA3 FPGT IL7R SNUPN GPRASP2 TMEM184A FICD PLIN2 HASPIN GREM1 SHC3 PER2 CYB5D2 DOP1B TRIM26 UBLCP1 PPIL2 SPPL2A GRHL2 RHBDF2 TMEM186 RDH14 ZSCAN30 PYROXD1 TSC2 PUS7L DHRS13 PIK3C2G DENND6A PCF11 PABIR1 POP4 RFWD3 ZBED8L NEK4 C1QTNF1 MYBL2 GRAMD4 PLD1 GLB1L2 ALG6 ARHGAP10 PPP1R10 FZD1 NCAPG GALNT6 AMER1 INTS14 PRODH BNIP3 DNAH11 ARHGEF11 POLI FBF1 IL17D SLC35F5 KDM4D SLC8B1 SIRT5 SSH2 TBC1D31 ZBTB42 RASA2 SETMAR GUCY1A1 SETD2 TLR4 FURIN SAMHD1 MPDZ SNX4 OSGEP SYK SETBP1 FAM120AOS CABLES1 MYH15 SPG11 ZSCAN25 PDE3B CCDC80 JOSD1 AARS2 FRMD3 MR1 NSD1 HSD17B1 TMEM177 FLRT3 FANCC TMEM131L SYDE1 IRF9 CCN4 SNCAIP WASHC5 STEAP3 ARHGEF39 PTPRE SLC1A6 AP2A2 LYRM2 NLGN4X ZSCAN29 CELSR2 AMPD3 SOWAHB LPAR5 FDXACB1 THAP6 SYNM POLQ ITPR1 EXOC7 SLC30A6 RBBP6
